Paper: PMC10313894
Gene lists read by software from the paper's tables and supplementary files (Rummagene). Names were converted to human gene symbols, whatever the organism studied; row order is not kept.

Column: 41467_2023_39538_MOESM10_ESM.xlsx-GWAS_function_mapping-Putative_regulated_gene_symbol
Caption: the smallest variant set to have a causal variant driving the observed GWAS association signals2**8**  Supplementary Data 8
Genes (534): ABCF1, ABCF2, ABCG4, ABHD11, ABHD14A, ABRAXAS2, ABT1, ACAP3, ACE, ACO2, ACP2, ACSL6, ACSS2, ACTN3, ACTR1A, ADGRB2, ADSS1, AEBP1, AK9, AKAP10, AKAP9, AKT1, ALDH8A1, ALOX15, ALPK3, AMBRA1, AMPD1, AMT, ANKK1, ANXA2R, AP5B1, APEH, ARHGAP27, ARL11, ARL17A, ARL2, ARNT, ARRB2, AS3MT, ATP23, ATP5MC3, ATP5MF, ATP6V0B, ATP6V0D1, B4GALT3, BCL2L11, BDKRB1, BEAN1, BGLAP, BLTP3A, BMAL1, BRCA1, BRMS1, BTN2A1, BTN2A2, BTN3A2, C1QTNF4, C1orf54, C3orf62, C4A, C6orf163, CABP1, CAMKV, CAPN1, CAPZA1, CATSPER1, CATSPERZ, CBL, CCDC126, CCDC163, CCDC17, CCDC200, CCDC43, CCS, CCT3, CD2BP2, CD52, CD79A, CDC14B, CDHR4, CDK5RAP3, CEACAM5, CELF1, CELSR2, CEP170, CFAP276, CFLAR, CGN, CHURC1, CISD1, CLCNKA, CLCNKB, CNFN, CNIH4, CNTNAP1, COASY, COLQ, COMMD7, COX8A, CPNE1, CRCP, CRHR1, CRIM1, CRTAM, CSK, CSNK1G1, CSRNP2, CTSF, CTSK, CTSW, CYBRD1, CYP27A1, CYP27B1, CYTL1, DAGLB, DBN1, DCAF10, DCTN2, DDX51, DDX6, DECR1, DEDD2, DEF6, DESI1, DHRS7, DHX40, DHX58, DICER1, DISP2, DLX1, DNAH1, DPP3, DRD4, DUS2, ECSIT, EEF1AKMT3, EFCAB13, EFTUD2, EHBP1L1, EIF1AD, EIF2AK4, EIF2B1, EIF3G, ELP5, ELP6, ENSA, EPB41L1, ERAP1, ERGIC3, FAM110D, FAM180B, FAM216A, FAM89B, FCER1G, FCGRT, FCHO2, FGR, FHIP2B, FIBP, FLOT1, FNBP4, FRRS1L, FTCDNL1, FTSJ3, FURIN, GAD1, GAPT, GATC, GFOD2, GFRA3, GIN1, GLTP, GLYCTK, GMPPB, GOSR2, GPATCH3, GPBAR1, GPN2, GPN3, GPR3, GPR52, GPRIN1, GPX1, GRPEL1, GSDME, GSS, H2AC11, H2BC12, H2BC15, H2BC17, HABP4, HARS2, HBQ1, HEMK1, HFE, HIF1AN, HLA-DMA, HLA-DQA1, HLA-F, HLA-G, HMGN2, HMGN4, HNF1A, HSPA9, HSPB7, HSPB9, HYAL3, IKZF3, ILF3, IMPDH2, IP6K2, IPMK, IQCK, ISLR2, ISYNA1, ITIH4, KANSL1, KAT2A, KAT5, KCNH4, KCNN3, KCTD19, KDF1, KIAA0513, KIF2C, KLHDC8B, KLHL18, KLHL27, KLRF1, KLRG1, KNOP1, KRT15, KRT18, KRT24, LASP1, LBX2, LCAT, LDB3, LDHA, LETMD1, LMAN2, LPCAT4, LRFN4, LRIG2, LRP1, LRRC36, LRRC37A, LRRC37A2, LRRC46, LRRC57, LSM1, LSP1, LURAP1, MAP3K14, MAP6D1, MAPKAPK3, MAPT, MAST2, MED19, MED8, MEI1, MEPCE, METTL13, MICAL1, MINDY1, MLPH, MLXIPL, MMP17, MNMIP1, MOV10, MPI, MRPL10, MRPL11, MRPL14, MRPL20, MST1, MST1R, MTCH2, MTERF4, MTFR1L, MUS81, MUTYH, MYCBPAP, MYH7B, MYL9, MYO1A, MYO1H, NAA40, NAE1, NASP, NBEAL2, NBR1, NCF2, NCSTN, NDUFAF6, NDUFS3, NEK4, NEURL4, NFATC3, NICN1, NOL3, NPIPA3, NPIPA5, NPIPB12, NR1H3, NT5C2, NTAN1, NUDT18, NUSAP1, OVOL1, P2RY11, P4HA2, PABPC4, PACSIN3, PAFAH2, PATZ1, PCBP2, PCDHB6, PCNX4, PCSK7, PDE6D, PDXDC1, PGAP3, PGBD4, PGPEP1, PHC1, PHF20, PHLPP2, PHRF1, PIGV, PILRA, PILRB, PLA2G10, PLCB3, PLEKHG4, PLEKHH3, PLEKHM1, PMM1, PNKD, POFUT4, POGZ, POLR3H, POM121, POP5, PPARD, PPIP5K2, PPP1R18, PPP1R1B, PRDX1, PRDX5, PRM1, PROCR, PRPF4, PRR12, PRRC2C, PRRT1, PRSS22, PRXL2A, PRXL2B, PSMC3, PSRC1, PTK6, PTPN23, PTPRJ, PURA, PXK, RAB5B, RAB5C, RABEP1, RABGEF1, RAD9B, RAI1, RANBP10, RAPGEF3, RAPSN, RBL2, RBM39, RBM6, RBMS2, RBPMS2, RCBTB1, RCE1, REEP2, RELA, RETREG3, RFTN2, RGS1, RHBDF1, RIMKLB, RIN1, RND2, RNF10, RNF123, ROMO1, RPA2, RPL23, RPP25, RPS26, RRAD, RSBN1L, RUNDC1, S100A11, SCAMP2, SCAND1, SCAND3, SCAP, SCN8A, SCRIB, SDCCAG8, SEC24C, SEC31B, SELENOH, SEMA3F, SERPINC1, SERPING1, SESN1, SETD2, SFN, SFTA2, SH2B3, SH3BGRL2, SHFL, SIVA1, SLC25A51, SLC26A6, SLC2A1, SLC30A2, SLC38A3, SLC39A13, SLC44A2, SLC45A3, SLC68A1, SLC7A6, SLC7A6OS, SLCO3A1, SMAD6, SMKR1, SMPD2, SMPDL3B, SNAP23, SNRPC, SNX21, SNX22, SNX32, SOD1, SORT1, SP6, SPAG4, SPAG8, SPEN, SPOCK1, SPPL3, SPTBN2, ST7L, STARD10, STARD5, STAT6, SUN2, SUOX, SUSD1, SV2A, TBC1D14, TBKBP1, TCN2, TCP11, TCTN2, TDG, TENT5B, TGM2, THAP11, THEMIS2, TIMM10, TMBIM1, TMEM106A, TMEM60, TMEM63B, TMEM69, TMEM72, TMEM79, TMTC1, TMX2, TNS2, TOP6BL, TP53INP2, TRAP1, TREX1, TRIM14, TRIM37, TRIM38, TRPC4AP, TRPV4, TSC22D4, TSFM, TSPAN1, TSPOAP1, TTC12, TUBA1C, TUBB, TUBG2, UBAP1, UBASH3B, UBXN11, UFSP1, USB1, USP16, VARS2, VPS29, VPS35L, VSX1, VWA1, WDTC1, WFDC10B, WNT3, WRAP73, YPEL4, ZBTB35, ZBTB42, ZCWPW1, ZDHHC1, ZDHHC18, ZDHHC7, ZKSCAN3, ZKSCAN8, ZNF165, ZNF23, ZNF322, ZNF408, ZNF436, ZNF443, ZSCAN16, ZSCAN23, ZSCAN26, ZSCAN31, ZSCAN9
